Gene lists read by software from the paper's tables and supplementary files (Rummagene). Names were converted to human gene symbols, whatever the organism studied; row order is not kept.

Genes (7): ANKRD13C, MAP1LC3B, MX2, PSMB7, RBL1, TTK, ULK3
Column: 41598_2025_18867_MOESM1_ESM.xlsx-Supplementary_Information_1-Unnamed_348

Genes (7): BHLHE40, BMF, PSMG1, SEMA4A, SPARC, SUPT7L, USP36
Column: 41598_2025_18867_MOESM1_ESM.xlsx-Supplementary_Information_1-Unnamed_349

Genes (7): BRCC3, BRMS1, GPR12, PSPH, TGFBR2, TNFSF4, VPS26A
Column: 41598_2025_18867_MOESM1_ESM.xlsx-Supplementary_Information_1-Unnamed_350

Genes (7): BRIP1, CAV1, CCDC28B, MEMO1, PTCRA, TSC22D1, VPS26B
Column: 41598_2025_18867_MOESM1_ESM.xlsx-Supplementary_Information_1-Unnamed_351

Genes (7): AVPR1A, CCND2, CEACAM5, CLN5, NRAS, PTEN, WDR6
Column: 41598_2025_18867_MOESM1_ESM.xlsx-Supplementary_Information_1-Unnamed_352

Genes (7): BCL2L2, CCNG2, CEACAM6, DCUN1D2, PTGS1, UCP2, WDR75
Column: 41598_2025_18867_MOESM1_ESM.xlsx-Supplementary_Information_1-Unnamed_353

Genes (7): CACNA1A, CDCA7, CDK2, CHEK2, EML3, PTGS2, ZDHHC8
Column: 41598_2025_18867_MOESM1_ESM.xlsx-Supplementary_Information_1-Unnamed_354

Genes (7): CRYBA1, EP300, FBXO9, GABBR1, PLK2, PTN, ZNF416
Column: 41598_2025_18867_MOESM1_ESM.xlsx-Supplementary_Information_1-Unnamed_355

Genes (7): ATP7B, DAPK2, FANCA, LMBR1L, PPP3CA, PTPMT1, ZNF554
Column: 41598_2025_18867_MOESM1_ESM.xlsx-Supplementary_Information_1-Unnamed_356

Genes (7): CASK, E2F1, GCLM, MED22, PTPN11, RIT2, ZNF599
Column: 41598_2025_18867_MOESM1_ESM.xlsx-Supplementary_Information_1-Unnamed_357

Genes (7): DBI, GINS2, HPCA, ITGA5, MID2, PTPN6, ZNF831
Column: 41598_2025_18867_MOESM1_ESM.xlsx-Supplementary_Information_1-Unnamed_358

Genes (7): ARL13B, CNN1, EFEMP1, HES1, ITGB1, NAGA, PTPRC
Column: 41598_2025_18867_MOESM1_ESM.xlsx-Supplementary_Information_1-Unnamed_359

Genes (7): ATG10, JAG2, MAP3K7, MT1H, QKI, SPINT2, UGGT2
Column: 41598_2025_18867_MOESM1_ESM.xlsx-Supplementary_Information_1-Unnamed_360

Genes (7): ATG101, IGFBP2, MAGI1, MCL1, PIM1, RAB18, ZC2HC1A
Column: 41598_2025_18867_MOESM1_ESM.xlsx-Supplementary_Information_1-Unnamed_361

Genes (7): ALDH9A1, ATG13, MTOR, NR2C2, PIMREG, RAF1, ZNF394
Column: 41598_2025_18867_MOESM1_ESM.xlsx-Supplementary_Information_1-Unnamed_362

Genes (7): ANTXR1, ATG16L1, CCNC, MYBBP1A, PKD1, RAG2, ZNF473
Column: 41598_2025_18867_MOESM1_ESM.xlsx-Supplementary_Information_1-Unnamed_363

Genes (7): ATF3, ATG9A, CHI3L2, KCNN1, NOTCH1, RARA, RFC3
Column: 41598_2025_18867_MOESM1_ESM.xlsx-Supplementary_Information_1-Unnamed_364

Genes (7): ATG9B, CCN1, COL3A1, NTRK2, RBMS3, RIPOR2, RPA1
Column: 41598_2025_18867_MOESM1_ESM.xlsx-Supplementary_Information_1-Unnamed_365

Genes (7): CETN1, CRHBP, DFFB, PDK4, RELA, RSRC2, TMEM160
Column: 41598_2025_18867_MOESM1_ESM.xlsx-Supplementary_Information_1-Unnamed_366

Genes (7): AP4S1, CFTR, FGF13, ITGB8, PTRH2, RELB, SFPQ
Column: 41598_2025_18867_MOESM1_ESM.xlsx-Supplementary_Information_1-Unnamed_367

Genes (7): BLOC1S1, CHMP2A, LDHC, NF2, REM1, SIK1, SMAD4
Column: 41598_2025_18867_MOESM1_ESM.xlsx-Supplementary_Information_1-Unnamed_368

Genes (7): AHCTF1, ATF7IP, CHMP2B, NELL2, RHOH, SNAI2, TCF3
Column: 41598_2025_18867_MOESM1_ESM.xlsx-Supplementary_Information_1-Unnamed_369

Genes (7): AOAH, BIRC2, CHMP3, ERCC4, NRK, RIOX1, STK11
Column: 41598_2025_18867_MOESM1_ESM.xlsx-Supplementary_Information_1-Unnamed_370

Genes (7): AP5S1, BIRC3, CHMP4C, PPP1R12C, PSMD12, RNASE1, TLE1
Column: 41598_2025_18867_MOESM1_ESM.xlsx-Supplementary_Information_1-Unnamed_371

Genes (7): ARIH2, CHMP6, HPGD, PRKCA, ROBO3, STK39, TLE5
Column: 41598_2025_18867_MOESM1_ESM.xlsx-Supplementary_Information_1-Unnamed_372

Genes (7): ARL4D, BAG3, CDK1, CHMP7, RORC, TSC2, USP1
Column: 41598_2025_18867_MOESM1_ESM.xlsx-Supplementary_Information_1-Unnamed_373

Genes (7): ASMTL, CALU, CSNK2A1, E2F1, FOXC1, RPS20, ZNF304
Column: 41598_2025_18867_MOESM1_ESM.xlsx-Supplementary_Information_1-Unnamed_374

Genes (7): AATF, ATPAF2, CSNK2B, FBXO5, NUP62, PCK2, RRAD
Column: 41598_2025_18867_MOESM1_ESM.xlsx-Supplementary_Information_1-Unnamed_375

Genes (7): ABL1, C1orf50, DYNC1H1, GMNN, RAB11B, RTN2, SMARCD3
Column: 41598_2025_18867_MOESM1_ESM.xlsx-Supplementary_Information_1-Unnamed_376

Genes (7): ACAA2, APPBP2, C1orf54, DYNC1I1, KIF15, S100A4, XIAP
Column: 41598_2025_18867_MOESM1_ESM.xlsx-Supplementary_Information_1-Unnamed_377

Genes (7): ACKR3, C6orf62, CTSD, DYNC1I2, KIFC1, OAZ1, S100A6
Column: 41598_2025_18867_MOESM1_ESM.xlsx-Supplementary_Information_1-Unnamed_378

Genes (7): ACVR1B, CDC27, CHST5, DYNC1LI1, LRP8, PSG1, SAT1
Column: 41598_2025_18867_MOESM1_ESM.xlsx-Supplementary_Information_1-Unnamed_379

Genes (7): ADORA1, BTG2, CIAO1, DYNC1LI2, NEK2, PTPRN2, SCN11A
Column: 41598_2025_18867_MOESM1_ESM.xlsx-Supplementary_Information_1-Unnamed_380

Genes (7): ADORA2A, CDC25C, CIDEB, DYNLL1, SCPEP1, SLC18A2, TOP2A
Column: 41598_2025_18867_MOESM1_ESM.xlsx-Supplementary_Information_1-Unnamed_381

Genes (7): ADRB2, AEN, AP1S2, CLASRP, CNOT9, DYNLL2, SDC2
Column: 41598_2025_18867_MOESM1_ESM.xlsx-Supplementary_Information_1-Unnamed_382

Genes (7): AGT, AHSA1, ATOX1, CLCN7, EPAS1, GADD45A, SELENOP
Column: 41598_2025_18867_MOESM1_ESM.xlsx-Supplementary_Information_1-Unnamed_383

Genes (6): AGTR2, BCL2A1, CD84, FUNDC1, MDM4, SELP
Column: 41598_2025_18867_MOESM1_ESM.xlsx-Supplementary_Information_1-Unnamed_384

Genes (7): ANXA6, BHLHE40, CPA2, DHRS7, HBB, PML, SERPINA1
Column: 41598_2025_18867_MOESM1_ESM.xlsx-Supplementary_Information_1-Unnamed_385

Genes (7): AR, BRCC3, DALRD3, DOCK2, HSF1, PRMT1, SERPINE1
Column: 41598_2025_18867_MOESM1_ESM.xlsx-Supplementary_Information_1-Unnamed_386

Genes (7): ARHGEF2, BRIP1, DAO, ELL2, HSP90AA1, SERPING1, SMC1A
Column: 41598_2025_18867_MOESM1_ESM.xlsx-Supplementary_Information_1-Unnamed_387

Genes (7): ARL6IP5, CCND2, DCAF10, GSTA2, HSP90AB1, SERPINH1, TP73
Column: 41598_2025_18867_MOESM1_ESM.xlsx-Supplementary_Information_1-Unnamed_388

Genes (7): ACVR1, ARMC10, CCNG2, DNAJC16, HNMT, HSPA8, SFTPC
Column: 41598_2025_18867_MOESM1_ESM.xlsx-Supplementary_Information_1-Unnamed_389

Genes (7): ACVR1B, ARRB2, CDCA4, DPH5, HPRT1, LAMP2, SGCE
Column: 41598_2025_18867_MOESM1_ESM.xlsx-Supplementary_Information_1-Unnamed_390

Genes (6): ARHGEF2, ASAH2, CDCA7, IL11RA, LAMTOR1, SHC1
Column: 41598_2025_18867_MOESM1_ESM.xlsx-Supplementary_Information_1-Unnamed_391

Genes (7): ASPM, ATAD5, CDK8, DTWD1, LAMTOR2, NCOR1, SLA2
Column: 41598_2025_18867_MOESM1_ESM.xlsx-Supplementary_Information_1-Unnamed_392

Genes (7): ATF2, BABAM1, DKK1, ENPP4, LAMTOR3, NT5C3A, SLC11A1
Column: 41598_2025_18867_MOESM1_ESM.xlsx-Supplementary_Information_1-Unnamed_393

Genes (7): ATF3, BABAM2, EGLN2, FAM89B, LAMTOR4, PDCD10, SLC25A20
Column: 41598_2025_18867_MOESM1_ESM.xlsx-Supplementary_Information_1-Unnamed_394

Genes (7): ATF4, BECN1, EP300, GBF1, LAMTOR5, PPP1R14A, SLC7A9
Column: 41598_2025_18867_MOESM1_ESM.xlsx-Supplementary_Information_1-Unnamed_395

Genes (7): ATP2A1, BMI1, ETS1, GID4, MAP1LC3A, PRG2, SLURP1
Column: 41598_2025_18867_MOESM1_ESM.xlsx-Supplementary_Information_1-Unnamed_396

Genes (7): ATP2A3, BRD7, F2RL1, GOSR2, MAP1LC3C, PRKACA, SMPD1
Column: 41598_2025_18867_MOESM1_ESM.xlsx-Supplementary_Information_1-Unnamed_397

Genes (7): ATP5IF1, BTRC, FA2H, GPR153, MFN1, PTGFRN, SNCA
Column: 41598_2025_18867_MOESM1_ESM.xlsx-Supplementary_Information_1-Unnamed_398

Genes (7): AVP, CBX3, FANCA, HEMK1, MFN2, PXDN, SOCS3
Column: 41598_2025_18867_MOESM1_ESM.xlsx-Supplementary_Information_1-Unnamed_399

Genes (6): BAG3, CCNG1, FANCF, MLST8, RBM6, SOS1
Column: 41598_2025_18867_MOESM1_ESM.xlsx-Supplementary_Information_1-Unnamed_400

Genes (7): BAG5, CDC25B, FGFBP1, HMCES, MTERF3, SEC23A, SPAG5
Column: 41598_2025_18867_MOESM1_ESM.xlsx-Supplementary_Information_1-Unnamed_401

Genes (6): BAG6, CDC7, FHOD1, MTMR14, SPP1, THOC1
Column: 41598_2025_18867_MOESM1_ESM.xlsx-Supplementary_Information_1-Unnamed_402

Genes (7): BAK1, CDK11B, GCLM, HPS4, MVB12A, SREBF2, TMBIM4
Column: 41598_2025_18867_MOESM1_ESM.xlsx-Supplementary_Information_1-Unnamed_403

Genes (7): BBC3, CDK13, GINS2, HYI, MVB12B, SRRM2, USP12
Column: 41598_2025_18867_MOESM1_ESM.xlsx-Supplementary_Information_1-Unnamed_404

Genes (7): BCAP31, CDKN2B, GTF2H1, IER3IP1, NBR1, SRY, TMEM64
Column: 41598_2025_18867_MOESM1_ESM.xlsx-Supplementary_Information_1-Unnamed_405

Genes (7): BCL10, BEX3, CENPK, HBEGF, IFT27, PCNT, ST3GAL4
Column: 41598_2025_18867_MOESM1_ESM.xlsx-Supplementary_Information_1-Unnamed_406

Genes (7): BCL2A1, CHMP2B, DCT, HES1, IGLL1, PEX5, STOML2
Column: 41598_2025_18867_MOESM1_ESM.xlsx-Supplementary_Information_1-Unnamed_407

Genes (7): BCL2L10, CHMP3, CYP51A1, HSPA4, IQCK, PGAM5, STT3A
Column: 41598_2025_18867_MOESM1_ESM.xlsx-Supplementary_Information_1-Unnamed_408

Genes (7): BCL2L11, CIB1, HYAL2, IRGQ, PLIN2, SOCS5, SULT1E1
Column: 41598_2025_18867_MOESM1_ESM.xlsx-Supplementary_Information_1-Unnamed_409

Genes (7): AGPAT1, BCL2L12, CIP2A, ITGB4, KCNA4, PLIN3, SYK
Column: 41598_2025_18867_MOESM1_ESM.xlsx-Supplementary_Information_1-Unnamed_410

Genes (7): BCL2L14, CNKSR1, CRK, JMJD6, KCTD15, PRKAB1, TAPBP
Column: 41598_2025_18867_MOESM1_ESM.xlsx-Supplementary_Information_1-Unnamed_411

Genes (7): BCL2L2, CTNND1, IL18BP, KDM2A, KIZ, PRKAB2, TFDP2
Column: 41598_2025_18867_MOESM1_ESM.xlsx-Supplementary_Information_1-Unnamed_412

Genes (7): BCL3, DEK, KIN, KLHL20, PRELP, PRKAG1, TFRC
Column: 41598_2025_18867_MOESM1_ESM.xlsx-Supplementary_Information_1-Unnamed_413

Genes (7): BCLAF1, DIAPH3, KLF5, KLHL5, PRKAG2, SEMA7A, TGFB1
Column: 41598_2025_18867_MOESM1_ESM.xlsx-Supplementary_Information_1-Unnamed_414

Genes (6): BDKRB2, E2F2, MYCBP, PRKAG3, TCEA2, THBD
Column: 41598_2025_18867_MOESM1_ESM.xlsx-Supplementary_Information_1-Unnamed_415

Genes (7): BDNF, E2F6, MED14, PDCD4, RHEB, TLE1, TMEM158
Column: 41598_2025_18867_MOESM1_ESM.xlsx-Supplementary_Information_1-Unnamed_416

Genes (7): BECN1, ECT2, MFSD11, PIM1, RNASE1, TLR4, TOPBP1
Column: 41598_2025_18867_MOESM1_ESM.xlsx-Supplementary_Information_1-Unnamed_417

Genes (7): BEX3, EREG, MTCH1, PIMREG, RPS27A, SKAP1, TLR5
Column: 41598_2025_18867_MOESM1_ESM.xlsx-Supplementary_Information_1-Unnamed_418

Genes (7): BDH2, BIK, FANCD2, MTERF4, PKD1, RPTOR, TLR8
Column: 41598_2025_18867_MOESM1_ESM.xlsx-Supplementary_Information_1-Unnamed_419

Genes (7): BIRC6, FLNA, MTMR12, PAPPA, POR, SLC38A9, TNF
Column: 41598_2025_18867_MOESM1_ESM.xlsx-Supplementary_Information_1-Unnamed_420

Genes (7): BLOC1S2, FOXO4, MXD4, RAB27A, SLC31A2, SRC, TNFSF13B
Column: 41598_2025_18867_MOESM1_ESM.xlsx-Supplementary_Information_1-Unnamed_421

Genes (7): BMI1, GAS1, MYO15B, RAB7A, RNF168, TNNT1, TOMM20
Column: 41598_2025_18867_MOESM1_ESM.xlsx-Supplementary_Information_1-Unnamed_422

Genes (7): BNIP3, GAS6, NT5M, RFC3, RYBP, TOMM22, TPI1
Column: 41598_2025_18867_MOESM1_ESM.xlsx-Supplementary_Information_1-Unnamed_423

Genes (7): BNIP3L, GLI1, IL12B, NUDT3, RIPK2, TOMM40, TRIB3
Column: 41598_2025_18867_MOESM1_ESM.xlsx-Supplementary_Information_1-Unnamed_424

Genes (7): BOK, EFNB3, GORASP1, OBSL1, RPA1, TOMM5, TRIM21
Column: 41598_2025_18867_MOESM1_ESM.xlsx-Supplementary_Information_1-Unnamed_425

Genes (7): BRCA1, H2AX, INSL4, OR1F1, RSRC2, TOMM6, TRPV4
Column: 41598_2025_18867_MOESM1_ESM.xlsx-Supplementary_Information_1-Unnamed_426

Genes (7): BRCA2, KDM8, LIPC, ORAI2, SFPQ, TOMM7, TSPAN33
Column: 41598_2025_18867_MOESM1_ESM.xlsx-Supplementary_Information_1-Unnamed_427

Genes (7): BRSK2, KHDRBS1, NCKAP1, OSGIN2, SLC2A3, TOMM70, TSPO
Column: 41598_2025_18867_MOESM1_ESM.xlsx-Supplementary_Information_1-Unnamed_428

Genes (7): BTK, KIF22, PAM16, PHACTR2, SLC7A11, TSC2, UBE3A
Column: 41598_2025_18867_MOESM1_ESM.xlsx-Supplementary_Information_1-Unnamed_429

Genes (6): LATS1, PCIF1, ROPN1L, SLFN12, TSG101, USF2
Column: 41598_2025_18867_MOESM1_ESM.xlsx-Supplementary_Information_1-Unnamed_430

Genes (7): CAAP1, LIN9, PEX1, PPP2R2B, SMAD4, TUBA1A, VCAM1
Column: 41598_2025_18867_MOESM1_ESM.xlsx-Supplementary_Information_1-Unnamed_431

Genes (6): CASP12, DBT, PHKA2, TARDBP, TUBA1B, VPS51
Column: 41598_2025_18867_MOESM1_ESM.xlsx-Supplementary_Information_1-Unnamed_432

Genes (7): CASP5, LONP1, PICALM, POFUT1, TCF3, TUBA1C, WNT11
Column: 41598_2025_18867_MOESM1_ESM.xlsx-Supplementary_Information_1-Unnamed_433

Genes (7): CASP8AP2, DIS3, LPIN1, PLPPR3, TNFRSF11B, TUBA3C, WNT5A
Column: 41598_2025_18867_MOESM1_ESM.xlsx-Supplementary_Information_1-Unnamed_434

Genes (7): CCAR2, CDC37L1, LRP5, PNPLA4, TUBA3D, TUSC2, XCL1
Column: 41598_2025_18867_MOESM1_ESM.xlsx-Supplementary_Information_1-Unnamed_435

Genes (6): CD24, MAP3K2, PTH2R, TUBA3E, TXNRD2, XPO1
Column: 41598_2025_18867_MOESM1_ESM.xlsx-Supplementary_Information_1-Unnamed_436

Genes (7): CD27, IL27RA, MTBP, RAB4A, SPRY2, TUBA4A, ZEB2
Column: 41598_2025_18867_MOESM1_ESM.xlsx-Supplementary_Information_1-Unnamed_437

Genes (7): CD28, GDF3, MAPK7, MZF1, RANBP17, SP140, TUBA4B
Column: 41598_2025_18867_MOESM1_ESM.xlsx-Supplementary_Information_1-Unnamed_438

Genes (7): BAG3, CCNL2, CD38, INTS13, NCAPD2, RAPGEF2, TUBA8
Column: 41598_2025_18867_MOESM1_ESM.xlsx-Supplementary_Information_1-Unnamed_439

Genes (7): CD3E, CEBPB, FEM1B, NEDD9, RBMS1, RUNX3, TUBAL3
Column: 41598_2025_18867_MOESM1_ESM.xlsx-Supplementary_Information_1-Unnamed_440

Genes (7): CD44, DHRS3, HEXB, NFIB, RC3H2, SLC22A3, TUBB1
Column: 41598_2025_18867_MOESM1_ESM.xlsx-Supplementary_Information_1-Unnamed_441

Genes (7): AMPD3, CD5, ERO1A, NUP98, REX1BD, SOX17, TUBB2A
Column: 41598_2025_18867_MOESM1_ESM.xlsx-Supplementary_Information_1-Unnamed_442

Genes (7): CD70, CSNK1A1, PAK4, RMND5B, SMARCD3, TNFSF8, TUBB2B
Column: 41598_2025_18867_MOESM1_ESM.xlsx-Supplementary_Information_1-Unnamed_443

Genes (7): BAD, CD74, CYB5A, PARD3, RNASE6, TUBB3, UVRAG
Column: 41598_2025_18867_MOESM1_ESM.xlsx-Supplementary_Information_1-Unnamed_444

Genes (7): BAK1, CDIP1, LPAR3, PDPN, PPOX, RPL10L, TUBB4A
Column: 41598_2025_18867_MOESM1_ESM.xlsx-Supplementary_Information_1-Unnamed_445

Genes (7): CDKN1A, CHGA, PIN1, RAB43, RPL18A, TUBB4B, XIAP
Column: 41598_2025_18867_MOESM1_ESM.xlsx-Supplementary_Information_1-Unnamed_446

Genes (6): CDKN2D, PKD2, SLC22A5, SRC, SST, TUBB6
Column: 41598_2025_18867_MOESM1_ESM.xlsx-Supplementary_Information_1-Unnamed_447

Genes (6): CDC25C, CEBPB, EVI2A, PKN2, SSTR2, TUBB8
Column: 41598_2025_18867_MOESM1_ESM.xlsx-Supplementary_Information_1-Unnamed_448

Genes (7): ATRX, CHAC1, GADD45A, PRKD2, RPL7, RPL7A, TUBB8B
Column: 41598_2025_18867_MOESM1_ESM.xlsx-Supplementary_Information_1-Unnamed_449

Genes (7): ACVR1, CHCHD10, HELZ, HSF1, PSMD14, RPS28, UBA52
Column: 41598_2025_18867_MOESM1_ESM.xlsx-Supplementary_Information_1-Unnamed_450

Genes (6): ACVR1B, CIB1, MEF2C, PTPN3, SCMH1, UBAP1
Column: 41598_2025_18867_MOESM1_ESM.xlsx-Supplementary_Information_1-Unnamed_451

Genes (6): ADAM12, CIDEB, GGA3, PDCD1LG2, SDHAF1, UBB
Column: 41598_2025_18867_MOESM1_ESM.xlsx-Supplementary_Information_1-Unnamed_452

Genes (7): AKR1C3, CLU, HLX, PPY, RAD51, SEL1L3, UBC
Column: 41598_2025_18867_MOESM1_ESM.xlsx-Supplementary_Information_1-Unnamed_453

Genes (7): ARHGEF2, COA8, DNALI1, RAD51B, SFI1, STK11, UBE2N
Column: 41598_2025_18867_MOESM1_ESM.xlsx-Supplementary_Information_1-Unnamed_454

Genes (7): BNIP3L, COL2A1, MOGAT2, RECQL5, SGF29, TMED7, UBE2V1
Column: 41598_2025_18867_MOESM1_ESM.xlsx-Supplementary_Information_1-Unnamed_455

Genes (7): CDC7, CREB3, MCM2, POU2AF1, RGS3, SH3BGR, USP30
Column: 41598_2025_18867_MOESM1_ESM.xlsx-Supplementary_Information_1-Unnamed_456

Genes (7): CDH11, CREB3L1, PTPN18, RASSF1, RNF8, SH3D19, VIM
Column: 41598_2025_18867_MOESM1_ESM.xlsx-Supplementary_Information_1-Unnamed_457

Genes (6): CDH2, CRIP1, RNASE3, RPS27, SLC35A3, VPS28
Column: 41598_2025_18867_MOESM1_ESM.xlsx-Supplementary_Information_1-Unnamed_458

Genes (7): CDK19, CSF2, LRIG1, RIN2, RRM1, SLC49A3, VPS37A
Column: 41598_2025_18867_MOESM1_ESM.xlsx-Supplementary_Information_1-Unnamed_459

Genes (7): CDKN2B, CSNK2A1, MCM7, SENP2, SMG7, SP3, VPS37B
Column: 41598_2025_18867_MOESM1_ESM.xlsx-Supplementary_Information_1-Unnamed_460

Genes (7): CLK1, CSNK2A2, NOTCH4, SIN3A, SSR3, SUPT6H, VPS37C
Column: 41598_2025_18867_MOESM1_ESM.xlsx-Supplementary_Information_1-Unnamed_461

Genes (7): CLU, CTH, SKA1, SVIL, SYNE3, TGFA, VPS37D
Column: 41598_2025_18867_MOESM1_ESM.xlsx-Supplementary_Information_1-Unnamed_462

Genes (7): CTNNA1, CTNND1, NHERF1, RNH1, TAF12, TP53I11, WDR45
Column: 41598_2025_18867_MOESM1_ESM.xlsx-Supplementary_Information_1-Unnamed_463

Genes (7): ADAMTS3, CTNNB1, CYP24A1, KLK5, SPDYA, TAF1A, WDR45B
Column: 41598_2025_18867_MOESM1_ESM.xlsx-Supplementary_Information_1-Unnamed_464

Genes (7): CNKSR2, CTSC, DCTN4, SPHK1, TAF9B, TPM1, WIPI1
Column: 41598_2025_18867_MOESM1_ESM.xlsx-Supplementary_Information_1-Unnamed_465

Genes (7): CTSH, DOK1, PRKACB, SPRY1, TBC1D9B, UBB, WIPI2
Column: 41598_2025_18867_MOESM1_ESM.xlsx-Supplementary_Information_1-Unnamed_466

Genes (7): AKT1S1, ARID1A, ATP5ME, CTTN, EFNA4, SRD5A1, THAP4
Column: 41598_2025_18867_MOESM1_ESM.xlsx-Supplementary_Information_1-Unnamed_467

Genes (7): CUL2, DEPTOR, ERBB4, GSTT1, LRRFIP2, SRSF3, TMCO6
Column: 41598_2025_18867_MOESM1_ESM.xlsx-Supplementary_Information_1-Unnamed_468

Genes (7): ARHGAP4, CUL3, EREG, HRAS, SNX8, TIPIN, TMEM120B
Column: 41598_2025_18867_MOESM1_ESM.xlsx-Supplementary_Information_1-Unnamed_469

Genes (7): BMAL1, CUL4A, F11R, MINK1, PIK3R1, TMEM134, TNKS
Column: 41598_2025_18867_MOESM1_ESM.xlsx-Supplementary_Information_1-Unnamed_470

Genes (7): AKAP6, BHLHE40, CUL5, FKBP4, INHBA, TMEM254, TRA2A
Column: 41598_2025_18867_MOESM1_ESM.xlsx-Supplementary_Information_1-Unnamed_471

Genes (7): BHLHE41, CLDN3, CX3CL1, FTH1, TMPRSS15, TRIM59, ZFP36L1
Column: 41598_2025_18867_MOESM1_ESM.xlsx-Supplementary_Information_1-Unnamed_472

Genes (7): BMP2, CX3CR1, ERMP1, FOXA2, FZD1, TOGARAM1, UBR7
Column: 41598_2025_18867_MOESM1_ESM.xlsx-Supplementary_Information_1-Unnamed_473

Genes (7): BMP3, CXCL12, DNAJA1, FZD7, PTK2, TSPAN5, USP2
Column: 41598_2025_18867_MOESM1_ESM.xlsx-Supplementary_Information_1-Unnamed_474

Genes (7): ATP6V0A1, BMP4, CYLD, GABARAPL1, SPA17, TSR1, WEE1
Column: 41598_2025_18867_MOESM1_ESM.xlsx-Supplementary_Information_1-Unnamed_475

Genes (7): APOBEC3B, BMP5, CYBRD1, CYP1B1, GFPT1, TUBAL3, WNT10B
Column: 41598_2025_18867_MOESM1_ESM.xlsx-Supplementary_Information_1-Unnamed_476

Genes (7): BMP6, CCNE1, DAB2IP, DDX11, GGCX, TWF2, WWC1
Column: 41598_2025_18867_MOESM1_ESM.xlsx-Supplementary_Information_1-Unnamed_477

Genes (7): BMPR2, CREBBP, DAP, DUSP8, GPR161, UBE2D4, XPC
Column: 41598_2025_18867_MOESM1_ESM.xlsx-Supplementary_Information_1-Unnamed_478

Genes (7): CALCA, CYP1B1, DAP3, ERICH1, H2AX, UBFD1, ZFX
Column: 41598_2025_18867_MOESM1_ESM.xlsx-Supplementary_Information_1-Unnamed_479

Genes (6): BUB1, CHRD, DAPK1, HIBCH, IGF2BP3, UTP20
Column: 41598_2025_18867_MOESM1_ESM.xlsx-Supplementary_Information_1-Unnamed_480

Genes (7): CEP55, CLOCK, DAPK3, HDAC1, ILRUN, INPP1, WIZ
Column: 41598_2025_18867_MOESM1_ESM.xlsx-Supplementary_Information_1-Unnamed_481

Genes (7): CRY1, DAPL1, IMP3, ITCH, MPP3, PBK, ZCCHC24
Column: 41598_2025_18867_MOESM1_ESM.xlsx-Supplementary_Information_1-Unnamed_482

Genes (7): CSF1, DAXX, ITGA6, KDM6A, NFYB, UBE2C, ZDHHC18
Column: 41598_2025_18867_MOESM1_ESM.xlsx-Supplementary_Information_1-Unnamed_483

Genes (7): CCND3, CTF1, DBH, ITGB5, NCOA3, PHIP, ZNF117
Column: 41598_2025_18867_MOESM1_ESM.xlsx-Supplementary_Information_1-Unnamed_484

Genes (7): CTHRC1, DDIAS, JPT2, MCM5, NOTCH1, POLR2F, ZNF133
Column: 41598_2025_18867_MOESM1_ESM.xlsx-Supplementary_Information_1-Unnamed_485

Genes (5): ANLN, DDIT3, DKK1, KCNH4, STAG2
Column: 41598_2025_18867_MOESM1_ESM.xlsx-Supplementary_Information_1-Unnamed_486

Genes (7): CEP72, CTHRC1, DDIT4, EFNB2, KHDRBS1, SLC6A12, ZNF16
Column: 41598_2025_18867_MOESM1_ESM.xlsx-Supplementary_Information_1-Unnamed_487

Genes (7): CLASP2, DAB2, DDX3X, FYCO1, KLF4, SPIDR, ZNF250
Column: 41598_2025_18867_MOESM1_ESM.xlsx-Supplementary_Information_1-Unnamed_488

Genes (7): CYP1A1, DDX47, ELAVL3, IGF1, LONP1, TAF1C, ZNF33B
Column: 41598_2025_18867_MOESM1_ESM.xlsx-Supplementary_Information_1-Unnamed_489

Genes (7): CSF2RB, DDX5, FGF19, IL3, LOXL2, NNMT, ZNF451
Column: 41598_2025_18867_MOESM1_ESM.xlsx-Supplementary_Information_1-Unnamed_490

Genes (7): DEDD, GSTM2, JAK2, LRP6, MAN1A1, PLAG1, ZNF571
Column: 41598_2025_18867_MOESM1_ESM.xlsx-Supplementary_Information_1-Unnamed_491

Genes (7): DEDD2, ISYNA1, LRP5, MAP2K5, N4BP1, POLD2, ZNF589
Column: 41598_2025_18867_MOESM1_ESM.xlsx-Supplementary_Information_1-Unnamed_492

Genes (7): DELE1, GM2A, MAP3K2, MEPE, PAG1, PPM1D, ZNF669
Column: 41598_2025_18867_MOESM1_ESM.xlsx-Supplementary_Information_1-Unnamed_493

Genes (6): DEPTOR, MMAB, NFATC1, RBX1, TNC, ZNF74
Column: 41598_2025_18867_MOESM1_ESM.xlsx-Supplementary_Information_1-Unnamed_494

Genes (7): DIDO1, GYPB, MMP11, NOTCH1, RHEB, RPL8, SH3GL2
Column: 41598_2025_18867_MOESM1_ESM.xlsx-Supplementary_Information_1-Unnamed_495

Genes (7): CCL13, CHEK2, DNAJA1, IREB2, MTMR3, NPAS2, UHRF1
Column: 41598_2025_18867_MOESM1_ESM.xlsx-Supplementary_Information_1-Unnamed_496

Genes (7): ARHGEF7, ATP5MC3, DNAJC10, ITPKB, MYLK, NR1D2, PRKDC
Column: 41598_2025_18867_MOESM1_ESM.xlsx-Supplementary_Information_1-Unnamed_497

Genes (7): ATG7, CS, DNM1L, NEDD4L, PER1, PPP2CB, SKP1
Column: 41598_2025_18867_MOESM1_ESM.xlsx-Supplementary_Information_1-Unnamed_498

Genes (7): BRINP1, DPF2, EMC2, LCP2, MAU2, NRF1, PLEKHM1
Column: 41598_2025_18867_MOESM1_ESM.xlsx-Supplementary_Information_1-Unnamed_499

Genes (7): ACSF2, CCAR2, DYRK2, FADD, PLCD1, POMP, PTH
Column: 41598_2025_18867_MOESM1_ESM.xlsx-Supplementary_Information_1-Unnamed_500

Genes (7): CCN4, CENPH, E2F2, NOX1, PLXNA1, RORB, TNFSF18
Column: 41598_2025_18867_MOESM1_ESM.xlsx-Supplementary_Information_1-Unnamed_501

Genes (7): APBA3, CD44, CYBB, EDA2R, PRKD2, RUNX2, SLC44A2
Column: 41598_2025_18867_MOESM1_ESM.xlsx-Supplementary_Information_1-Unnamed_502

Genes (7): CACNA1I, CDKN2C, CSTF2, EEF1E1, NOX3, RAB5A, SEMA3A
Column: 41598_2025_18867_MOESM1_ESM.xlsx-Supplementary_Information_1-Unnamed_503

Genes (7): CASD1, CHFR, DLL1, EIF2AK3, NOX4, RAB6A, SEMA4D
Column: 41598_2025_18867_MOESM1_ESM.xlsx-Supplementary_Information_1-Unnamed_504

Genes (7): AURKB, DOCK4, DUSP1, EIF5A, NOX5, RAC1, SERPINF1
Column: 41598_2025_18867_MOESM1_ESM.xlsx-Supplementary_Information_1-Unnamed_505

Genes (6): DUOX1, ELL3, EMP2, RARB, SMAD1, TRIP13
Column: 41598_2025_18867_MOESM1_ESM.xlsx-Supplementary_Information_1-Unnamed_506

Genes (7): BMP4, DUOX2, ENO1, ERCC1, ITIH2, RASAL2, SMAD4
Column: 41598_2025_18867_MOESM1_ESM.xlsx-Supplementary_Information_1-Unnamed_507

Genes (7): EPHA2, FGF7, G6PD, HSF2, KCNK1, ROR1, SMAD5
Column: 41598_2025_18867_MOESM1_ESM.xlsx-Supplementary_Information_1-Unnamed_508

Genes (7): EPO, FOXA1, LRMDA, PGD, RCAN1, SERPINB2, SMAD9
Column: 41598_2025_18867_MOESM1_ESM.xlsx-Supplementary_Information_1-Unnamed_509

Genes (7): ERBB3, GDE1, RRS1, SH2D1A, SLC4A7, SOST, VDAC2
Column: 41598_2025_18867_MOESM1_ESM.xlsx-Supplementary_Information_1-Unnamed_510

Genes (7): ERCC6, GEM, PIK3CA, SMURF2, SP7, TEFM, TPR
Column: 41598_2025_18867_MOESM1_ESM.xlsx-Supplementary_Information_1-Unnamed_511

Genes (7): ERN1, FLT3, GRIK2, POLR2D, PRKCQ, SQSTM1, TGFB1
Column: 41598_2025_18867_MOESM1_ESM.xlsx-Supplementary_Information_1-Unnamed_512

Genes (7): ERN2, GSTO2, HIPK2, HSD17B10, SCP2, SRGN, TNFRSF11A
Column: 41598_2025_18867_MOESM1_ESM.xlsx-Supplementary_Information_1-Unnamed_513

Genes (7): BUB3, ERO1A, GNPNAT1, HDAC9, ST3GAL6, TNFRSF11B, TP53
Column: 41598_2025_18867_MOESM1_ESM.xlsx-Supplementary_Information_1-Unnamed_514

Genes (6): ACSL4, CDC23, ERP29, KSR2, TACSTD2, TNFSF11
Column: 41598_2025_18867_MOESM1_ESM.xlsx-Supplementary_Information_1-Unnamed_515

Genes (6): EYA1, LPCAT3, RGCC, SLC9A6, TFPI2, TRAF6
Column: 41598_2025_18867_MOESM1_ESM.xlsx-Supplementary_Information_1-Unnamed_516

Genes (7): AFAP1L2, ALDH3B2, EYA2, HSPA1A, NRAS, TMSB15B, TRAP1
Column: 41598_2025_18867_MOESM1_ESM.xlsx-Supplementary_Information_1-Unnamed_517

Genes (7): AKAP9, AP3B2, EYA3, HSPA1B, KRAS, TNS3, WNT10B
Column: 41598_2025_18867_MOESM1_ESM.xlsx-Supplementary_Information_1-Unnamed_518

Genes (7): BLM, EYA4, HRAS, KAT2A, RHOBTB3, TRIM13, WNT16
Column: 41598_2025_18867_MOESM1_ESM.xlsx-Supplementary_Information_1-Unnamed_519

Genes (7): CBX5, FAF1, KAT2B, TAF10, TF, TXNIP, WNT5A
Column: 41598_2025_18867_MOESM1_ESM.xlsx-Supplementary_Information_1-Unnamed_520

Genes (6): ACER2, CDC73, FAIM, TFR2, UBE2B, ZNF507
Column: 41598_2025_18867_MOESM1_ESM.xlsx-Supplementary_Information_1-Unnamed_521

Genes (7): ADRA1A, CETN1, DSCAM, FAIM2, MLH1, SLC38A1, UBR7
Column: 41598_2025_18867_MOESM1_ESM.xlsx-Supplementary_Information_1-Unnamed_522

Genes (7): ATF6, ATP6V0B, CTDSPL, FAM162A, MSH2, SLC1A5, ULK1
Column: 41598_2025_18867_MOESM1_ESM.xlsx-Supplementary_Information_1-Unnamed_523

Genes (7): ATG2A, C3AR1, FASTK, FSD1, GLS2, MYOG, UTRN
Column: 41598_2025_18867_MOESM1_ESM.xlsx-Supplementary_Information_1-Unnamed_524

Genes (6): ATG2B, FBH1, FYN, GOT1, RC3H1, WWC1
Column: 41598_2025_18867_MOESM1_ESM.xlsx-Supplementary_Information_1-Unnamed_525

Genes (7): ACSM2A, AUP1, CARS1, FBXW7, GADD45G, NFATC1, XBP1
Column: 41598_2025_18867_MOESM1_ESM.xlsx-Supplementary_Information_1-Unnamed_526

Genes (7): ALDH8A1, ALOX5, BAG3, FEM1B, GDNF, NID2, ZFX
Column: 41598_2025_18867_MOESM1_ESM.xlsx-Supplementary_Information_1-Unnamed_527

Genes (7): ARPC3, BCL2L11, BUB1, FGA, KEAP1, LTBP2, NOTCH3
Column: 41598_2025_18867_MOESM1_ESM.xlsx-Supplementary_Information_1-Unnamed_528

Genes (7): ASMTL, BMF, FGB, HMOX1, MASTL, PIAS1, UBE2C
Column: 41598_2025_18867_MOESM1_ESM.xlsx-Supplementary_Information_1-Unnamed_529

Genes (7): ATG7, BOK, CCND3, CEPT1, FGF10, NCOA5, PINX1
Column: 41598_2025_18867_MOESM1_ESM.xlsx-Supplementary_Information_1-Unnamed_530

Genes (7): C9orf72, CHRNE, DDIT4, FGFR1, NCOA4, PPP6C, RORA
Column: 41598_2025_18867_MOESM1_ESM.xlsx-Supplementary_Information_1-Unnamed_531

Genes (7): ALOX12B, CAMKK2, COG6, FGFR3, MCM5, PTMS, SGSM3
Column: 41598_2025_18867_MOESM1_ESM.xlsx-Supplementary_Information_1-Unnamed_532

Genes (7): ALOX15, CDC37, CREBL2, FGG, RAP1GAP, SULT1A1, ZNF165
Column: 41598_2025_18867_MOESM1_ESM.xlsx-Supplementary_Information_1-Unnamed_533

Genes (7): ALOX15B, CLEC16A, DDX18, FHIT, MMP13, RBBP4, SYP
Column: 41598_2025_18867_MOESM1_ESM.xlsx-Supplementary_Information_1-Unnamed_534

Genes (7): ALOXE3, CLU, DIPK1A, FIGNL1, FLOT1, RCC1, TARBP2
Column: 41598_2025_18867_MOESM1_ESM.xlsx-Supplementary_Information_1-Unnamed_535

Genes (7): CPTP, ENPP5, FIS1, NNMT, PHKG2, SEC62, TGFBI
Column: 41598_2025_18867_MOESM1_ESM.xlsx-Supplementary_Information_1-Unnamed_536

Genes (7): ACO1, DDIT3, EPS8L1, FLCN, NR2F1, SPC24, TLR6
Column: 41598_2025_18867_MOESM1_ESM.xlsx-Supplementary_Information_1-Unnamed_537

Genes (7): DDRGK1, FMO4, FNIP2, PLAGL2, STK17B, TMSB4X, ULK1
Column: 41598_2025_18867_MOESM1_ESM.xlsx-Supplementary_Information_1-Unnamed_538

Genes (7): ATG3, DEPDC5, FOXO3, GIMAP4, SMAD1, TCF7L1, TNFRSF12A
Column: 41598_2025_18867_MOESM1_ESM.xlsx-Supplementary_Information_1-Unnamed_539

Genes (7): ATG4D, BLCAP, DEPP1, FXN, GOLGA4, TFF3, TOMM34
Column: 41598_2025_18867_MOESM1_ESM.xlsx-Supplementary_Information_1-Unnamed_540

Genes (7): BECN1, DHRSX, ENDOG, FZD9, GTF2H2C, TSC2, TSG101
Column: 41598_2025_18867_MOESM1_ESM.xlsx-Supplementary_Information_1-Unnamed_541

Genes (7): EIF4G1, G0S2, GTF3C4, MAP1LC3A, MAU2, TTF2, WWOX
Column: 41598_2025_18867_MOESM1_ESM.xlsx-Supplementary_Information_1-Unnamed_542

Genes (7): EIF4G2, GABARAP, GABARAPL2, HIBADH, IER3, XRCC1, YY1
Column: 41598_2025_18867_MOESM1_ESM.xlsx-Supplementary_Information_1-Unnamed_543

Genes (6): ATIC, CTTN, ELAPOR1, GABARAPL1, GATA1, KCNA4
Column: 41598_2025_18867_MOESM1_ESM.xlsx-Supplementary_Information_1-Unnamed_544

Genes (7): ATG16L1, DAG1, ERCC4, GATA4, LINS1, MSH6, ZNF367
Column: 41598_2025_18867_MOESM1_ESM.xlsx-Supplementary_Information_1-Unnamed_545

Genes (7): AMACR, CFLAR, FBXO7, GCLC, LRRTM3, TSPAN31, WIPI1
Column: 41598_2025_18867_MOESM1_ESM.xlsx-Supplementary_Information_1-Unnamed_546

Genes (7): CDKN2C, FOXK1, GALNT14, GCLM, LNPEP, MED17, WIPI2
Column: 41598_2025_18867_MOESM1_ESM.xlsx-Supplementary_Information_1-Unnamed_547

Genes (7): FOXK2, GDNF, LOXL1, MAP3K1, MFSD6, PBRM1, SNX4
Column: 41598_2025_18867_MOESM1_ESM.xlsx-Supplementary_Information_1-Unnamed_548

Genes (7): ATG13, AURKB, FOXO3, GFRAL, MGAT2, NQO1, TUBB3
Column: 41598_2025_18867_MOESM1_ESM.xlsx-Supplementary_Information_1-Unnamed_549

Genes (7): BMP4, FTH1, GGCT, MTMR10, PAK3, SCGB3A1, ULK2
Column: 41598_2025_18867_MOESM1_ESM.xlsx-Supplementary_Information_1-Unnamed_550

Paper: PMC12475116 (part 3 of 4)
